Paper: PMC7394994
Source: Rummagene, which extracts columns of genes from supplementary tables. Genes are given as human symbols even where the study used another organism, and not in the table's order.

Column: 13244_2020_Article_889.nxml--Gene_mutation
Caption: Tables **2**  List of the patients of our cohort with summary of the underlying affected gene, and first clinical presentationMEFV geneTNFRSF1AMVK geneCAS1 (NLRP3)NOD2PSTPIP1IL1RNNLRC4TRNT1TNFAIP3IL10RBCECR1SAMHD 1
Genes (9): ADA2 NLRC4 IL10RB NOD2 TRNT1 TNFRSF1A TNFAIP3 PSTPIP1 IL1RN
